Paper: PMC12298423
Gene lists read by software from the paper's tables and supplementary files (Rummagene). Names were converted to human gene symbols, whatever the organism studied; row order is not kept.

Column: marinedrugs-23-00267.nxml-Table_3-Gene_Symbol
Genes (7): ACE AGT AGTR1 AGTR2 CTSB CTSS KNG1
